Paper: PMC12830601
Gene lists read by software from the paper's tables and supplementary files (Rummagene). Names were converted to human gene symbols, whatever the organism studied; row order is not kept.

Column: 41746_2025_2314_MOESM2_ESM.xlsx-Sheet1-Linear_closest_gene
Genes (318): ABI3, ACP2, ADARB1, ADCY3, ADCY9, ADGRL2, ADK, ADSL, AGAP1, AGBL2, AGBL4, AK5, ANAPC4, ANKDD1B, ANKRD6, ANKS1B, ANTXR2, AP2A2, APOE, ARG1, ARHGEF26, ARPC1B, ARSJ, ASIC2, ATP2A1, ATP8B3, B3GAT1, BANK1, BCL11B, BDNF, BEND5, BLK, BLTP3A, BMAL1, BNC2, BPTF, BRINP3, BSN, BTBD7, BTD, C12orf42, C15orf61, C8orf74, CACNA1C, CADM1, CADM2, CALCOCO2, CARF, CCDC171, CDK11B, CELF1, CEMIP, CEP120, CER1, CERT1, CFL1, CHFR, CHMP3, CIMIP7, COBLL1, COMMD3, COMP, CPNE4, CREBBP, CRIPT, CSMD2, CTBP2, CWC27, DAB2IP, DCAF4, DDC, DDX20, DGLUCY, DLG2, DNAJB4, DNAJC1, DNAJC27, DOCK3, DUSP6, EFR3B, EIF5A2, ENTPD6, ERBB3, ERBB4, ERC1, ERICH3, ETV5, FAIM2, FAM114A2, FANCE, FBXL17, FGF4, FHIT, FIGN, FOXO3, FREM1, FTO, GATB, GBX2, GGNBP2, GINS1, GIP, GIPR, GMPPB, GNAT2, GNB1, GPR139, GPRC5B, GRIA1, GTF2I, H2BC3, HBA1, HFE, HIP1, HIVEP1, HLA-A, HLA-B, HLA-DQA1, HLA-DRB5, HMBS, HS6ST3, HSD17B12, IL12RB1, ILRUN, IPO9, IQCK, ITIH3, ITIH4, JADE2, JAKMIP3, JUND, KCNB2, KCNJ12, KCNJ18, KCNK3, KIT, KLF16, KNTC1, L1TD1, LDLRAD4, LGR4, LINGO2, LMX1B, LOXL4, LRRC43, MAD1L1, MAML3, MAP2K2, MAP6D1, MARK3, MAST3, MC4R, MED11, MED27, MLLT10, MLXIP, MON1A, MROH5, MSANTD3, MSRA, MTIF3, MTSS2, N4BP2L2, NCK1, NCOA1, NDUFS5, NEGR1, NEUROG2, NFAT5, NFIL3, NKAIN2, NLGN1, NOB1, NPAS3, NPC1, NRBF2, NRXN3, NSUN3, NTF4, NTNG1, OLFM4, PANK4, PARD3B, PAX2, PCDH17, PCDH7, PCDH9, PCSK1, PDE4B, PDS5B, PDYN, PDZRN4, PGPEP1L, PHF2, PIK3C3, PINX1, PKHD1, PLCL1, PMEL, POC1B-GALNT4, POFUT2, POM121C, POU3F3, POU6F1, POU6F2, PPARD, PPIA, PPP1R3B, PRAC2, PRELP, PRIMA1, PRKCD, PRKN, PRPH2, PTBP2, PTX3, PURG, PYCARD, R3HCC1L, RAB1B, RABGAP1L, RAD52, RALYL, RANBP17, RBM5, RBM6, RELN, REXO1, RGS17, RHBG, RMC1, RNF103-CHMP3, RPGRIP1L, RPL10L, RPL41, RPS6KA5, RPTOR, RSRC2, RSU1, RTN4, S100PBP, SBK1, SEC14L5, SFRP5, SGCZ, SGF29, SH3BP2, SH3YL1, SHISA4, SKAP1, SKIDA1, SKOR1, SLC14A2, SLC17A3, SLC2A2, SLC38A3, SLC39A8, SLCO3A1, SLF2, SLIT2, SMG6, SNRPC, SPDEF, SPHKAP, SRL, SSBP2, SSU72, STAG1, STIMATE, STK24, STK32C, STK33, STX1B, TAF11, TAL1, TBX6, TCF7L2, TEX29, TFAP2B, TIMP4, TINAGL1, TLR1, TLX3, TMBIM6, TMEM160, TMEM18, TMEM219, TMEM52, TNKS, TNRC6B, TRAF3, TRIM27, TRIM38, TRIP12, TRPS1, TSKU, TTC34, UGGT2, UNC79, USPL1, VARS1, VAX1, VPS11, VPS37B, VRK2, WNK1, WWP1, WWP2, ZBTB12, ZBTB35, ZBTB7A, ZBTB9, ZCCHC7, ZFHX3, ZFP64, ZNF445, ZNF654, ZNF764
